Paper: PMC8042338
Source: Rummagene, which extracts columns of genes from supplementary tables. Genes are given as human symbols even where the study used another organism, and not in the table's order.

Column: Table_1.DOCX-0-Gene_1
Caption: of PD were downloaded from the NCBI1. These specific candidate genes are shown in **Supplementary Table 1**  Click here for additional data file
Genes (16): MAPT, PDP2, PSEN1, RAB5A, RBBP5, SETD1A, SLC14A1, SMOX, STK32B, TH, TPO, UBL4B, VPS35, VSNL1, WNT3, ZFAND4

Column: fgene-12-647288.nxml--Gene_RPKM
Genes (7): GSK3B, LRP10, PDP2, PPARGC1A, RBBP5, SLC14A1, VSNL1
